Source: Rummagene, which extracts columns of genes from supplementary tables. Genes are given as human symbols even where the study used another organism, and not in the table's order.

Genes (245): ABCB4, AGAP1, ANXA3, ARHGEF28, ARK2C, ATP9A, B3GNT5, BEND4, BHLHE41, BLK, BNC2, BPI, BTNL8, C10orf67, C12orf42, C1QTNF6, C1orf21, C5orf47, CACNA1A, CADM1, CCR6, CD160, CD177, CD19, CD200, CD72, CD80, CDH2, CELSR1, CHI3L1, CHIT1, CHRNA2, CLEC1B, CNTNAP2, COL4A5, CRIP3, CTSW, CTTNBP2, CXCL2, CXCR6, CYP2E1, DAZL, DERL3, DES, DGKI, DGKK, DKK1, DLG3, DNAH8, DPCD, DSC2, DTHD1, DUSP2, ECM1, EDARADD, EDIL3, ELANE, ELOVL6, ENTPD7, EOMES, EPS8L2, ERICH3, ETS2, ETV1, FAM149A, FAM81A, FCAR, FCER2, FCRL2, FCRL3, FCRL5, FCRL6, FGFBP2, FLVCR2, FN1, FOSB, FRMD4B, FRMPD3, GABRE, GADD45A, GDF7, GFUS, GLDC, GLI1, GNLY, GPR15, GPR68, GZMH, GZMK, HBE1, HBG1, HBG2, HBZ, HIGD1A, HNF4A, HOPX, HP, HS3ST1, HSPA1B, HSPH1, HTR2A, IFIT1B, IFNLR1, IGF1, IGF2BP1, IGFBP2, IGLL5, IL2RB, IRAG1, ITGB8, JAKMIP1, JPH1, KCNH8, KCNT2, KIF21A, KIF5C, KIR2DL3, KIR3DL2, KLF8, KLK2, KLRB1, KLRC2, KLRD1, KLRF1, KLRK1, LAG3, LARGE2, LTK, LUM, LYVE1, M1AP, MCOLN2, ME1, MGAM2, MGST1, MMP11, MOXD1, MPO, MRAP2, MRC1, MS4A2, MYBL1, MYO10, MYO6, MYO7A, MZB1, NAP1L2, NAV3, NDNF, NFIB, NKG7, NOTCH3, NPR2, NPR3, NR3C2, NRCAM, NSUN7, OAT, OLFML2B, ORC3, ORM1, PARM1, PAX5, PCDH1, PDZD4, PEG10, PGA4, PHLDB2, PIEZO2, PLAAT2, PLAAT4, PLB1, PLCH1, PLEKHF1, PLPP5, PLPPR4, PLSCR2, PNOC, PPP2R2B, PRF1, PRSS23, PRTN3, PTCH1, PTMS, RADX, RELN, RETN, RFX2, RIC3, S1PR5, SAMD12, SAMD14, SASH1, SERPINH1, SERPINI1, SH2D1B, SH2D2A, SH3PXD2B, SIGLEC5, SLAMF6, SLAMF7, SLC16A1, SLC25A4, SLC28A3, SLC38A11, SLC4A10, SLC4A4, SLCO2B1, SLFN14, SMIM24, SMTN, SOX13, SOX5, SPON2, SSPN, STAB1, STK32B, TCL1A, TFAP2E, TGFBR3, THEM5, TIGIT, TIMP3, TK1, TKTL1, TLR5, TMTC1, TNFRSF17, TPD52, TSHZ2, TSPEAR, TXNDC5, VPREB3, VSIG4, WFDC1, WFS1, WNT16, WNT3, WNT7A, XCL1, XKRX, ZCCHC18, ZG16B, ZNF683, ZNF7
Column: Data_Sheet_1.docx-2-GeneID
Caption: functionally univentricular circulations were excluded. All patients received echocardiographic examination and CTA before surgery (**Supplementary Figure 1**)  Click here for additional data file

Genes (247): A1BG, A2M, ABCB4, AGAP1, ANXA3, ARHGEF28, ARK2C, ATP9A, B3GNT5, BEND4, BHLHE41, BLK, BNC2, BPI, BTNL8, C10orf67, C12orf42, C1QTNF6, C1orf21, C5orf47, CACNA1A, CADM1, CCR6, CD160, CD177, CD19, CD200, CD72, CD80, CDH2, CELSR1, CHI3L1, CHIT1, CHRNA2, CLEC1B, CNTNAP2, COL4A5, CRIP3, CTSW, CTTNBP2, CXCL2, CXCR6, CYP2E1, DAZL, DERL3, DES, DGKI, DGKK, DKK1, DLG3, DNAH8, DPCD, DSC2, DTHD1, DUSP2, ECM1, EDARADD, EDIL3, ELANE, ELOVL6, ENTPD7, EOMES, EPS8L2, ERICH3, ETS2, ETV1, FAM149A, FAM81A, FCAR, FCER2, FCRL2, FCRL3, FCRL5, FCRL6, FGFBP2, FLVCR2, FN1, FOSB, FRMD4B, FRMPD3, GABRE, GADD45A, GDF7, GFUS, GLDC, GLI1, GNLY, GPR15, GPR68, GZMH, GZMK, HBE1, HBG1, HBG2, HBZ, HIGD1A, HNF4A, HOPX, HP, HS3ST1, HSPA1B, HSPH1, HTR2A, IFIT1B, IFNLR1, IGF1, IGF2BP1, IGFBP2, IGLL5, IL2RB, IRAG1, ITGB8, JAKMIP1, JPH1, KCNH8, KCNT2, KIF21A, KIF5C, KIR2DL3, KIR3DL2, KLF8, KLK2, KLRB1, KLRC2, KLRD1, KLRF1, KLRK1, LAG3, LARGE2, LTK, LUM, LYVE1, M1AP, MCOLN2, ME1, MGAM2, MGST1, MMP11, MOXD1, MPO, MRAP2, MRC1, MS4A2, MYBL1, MYO10, MYO6, MYO7A, MZB1, NAP1L2, NAV3, NDNF, NFIB, NKG7, NOTCH3, NPR2, NPR3, NR3C2, NRCAM, NSUN7, OAT, OLFML2B, ORC3, ORM1, PARM1, PAX5, PCDH1, PDZD4, PEG10, PGA4, PHLDB2, PIEZO2, PLAAT2, PLAAT4, PLB1, PLCH1, PLEKHF1, PLPP5, PLPPR4, PLSCR2, PNOC, PPP2R2B, PRF1, PRSS23, PRTN3, PTCH1, PTMS, RADX, RELN, RETN, RFX2, RIC3, S1PR5, SAMD12, SAMD14, SASH1, SERPINH1, SERPINI1, SH2D1B, SH2D2A, SH3PXD2B, SIGLEC5, SLAMF6, SLAMF7, SLC16A1, SLC25A4, SLC28A3, SLC38A11, SLC4A10, SLC4A4, SLCO2B1, SLFN14, SMIM24, SMTN, SOX13, SOX5, SPON2, SSPN, STAB1, STK32B, TCL1A, TFAP2E, TGFBR3, THEM5, TIGIT, TIMP3, TK1, TKTL1, TLR5, TMTC1, TNFRSF17, TPD52, TSHZ2, TSPEAR, TXNDC5, VPREB3, VSIG4, WFDC1, WFS1, WNT16, WNT3, WNT7A, XCL1, XKRX, ZCCHC18, ZG16B, ZNF683, ZNF7
Column: Data_Sheet_1.docx-4-Gene_Symbol
Caption: functionally univentricular circulations were excluded. All patients received echocardiographic examination and CTA before surgery (**Supplementary Figure 1**)  Click here for additional data file

Paper: PMC9194086
